Paper: PMC12373513
Source: Rummagene, which extracts columns of genes from supplementary tables. Genes are given as human symbols even where the study used another organism, and not in the table's order.

Column: BRB3-15-e70782.nxml-TABLE_2-Items_cases; BRB3-15-e70782.nxml-TABLE_5-Items_cases
Genes (7): FLVCR1 C5 C2 C6 C3 C4A C7
